Gene lists read by software from the paper's tables and supplementary files (Rummagene). Names were converted to human gene symbols, whatever the organism studied; row order is not kept.

Genes (25): AHRR ANKRD53 ASPSCR1 CD320 CD59 CNOT12 COG6 CPOX CSH2 EHMT2 F2RL3 FBXO8 GPR15 HNRNPA1 ITPR3 LRRN3 NKIRAS1 PARP4 RSF1 SEC63 SLC35F3 SYN1 WWOX ZFP64 ZNF529
Column: fpsyt-06-00132.nxml--Gene
Caption: In contrast, for the larger African American cohort, after genome-wide correction, 8**4**  The 30 most significantly differentially methylated probes with respect to smoking status after genome-wide correction in African Americans (AA) and the corresponding probe ranking in European Americans (EA)AHRRGPR15HNRNPA1CPOXF2RL3CD59SEC63ITPR3PARP4NKIRAS1NCRNA00167RSF1COG6TNKS1BP1SYN1ZNF529FBXO8WWOXEHMT2CD320CSH2ZFP64ANKRD53SLC35F3LRRN3ASPSCR1

Paper: PMC4585036
